Paper: PMC4156645
Gene lists read by software from the paper's tables and supplementary files (Rummagene). Names were converted to human gene symbols, whatever the organism studied; row order is not kept.

Column: 12864_2013_6398_MOESM6_ESM.xlsx-Sheet1-hit_ID
Caption: identified 98 miRNAs physically located within introns of annotated bat genes, while three (pal-can-011, pal-can-30**6**)  Additional file 6: Table S5: P. alecto miRNAs located within introns and exons. The genomic coordinates of all P. alecto miRNA precursors were compared with those of all annotated protein-coding genes. MiRNAs located fully within introns or exons are indicated, as well as those that lie across exon boundaries. Only miRNAs located on the same strand as their parent gene are reported. (XLSX 56 KB)
Genes (86): SREBF1, EGFL7, ZNF692, GRAP, ATP5MK, MYH6, CTDSPL, CTDSP2, CTDSP1, MKNK2, PANK2, CCPG1, HNRNPK, SREBF2, GSK3B, NDE1, TBL3, TRPM3, SSBP2, PLXDC1, PANK1, DKC1, ZRANB2, SLIT2, ZNF521, PPP2R5B, LPP, PTCD3, RAB3GAP2, ABHD16A, COPZ2, EML2, KLHL3, PTK2, ENAH, PTPRN, WDR82, SLIT3, ACTG1, REM1, CHD4, LMTK1, WDR44, FGF13, SMC4, JMJD1C, MCM7, TTC23L, WWP2, VWA5B2, ATP2B2, EVL, EIF4A2, TRPM1, DGCR8, TMEM164, FBXO25, MYH7, CLCN5, DDX5, SNRNP27, R3HDM1, RCL1, ZNF684, EPRS1, CHM, TMC5, DPYD, MEST, MYH7B, BPNT1, CASP10, AEN, SKA2, B9D1, PANK3, TAOK1, FAM114A1, SMG7, HUWE1, AP2A2, NSRP1, COPZ1, VPS4A, RASGEF1C, GABRE
